Source: Rummagene, which extracts columns of genes from supplementary tables. Genes are given as human symbols even where the study used another organism, and not in the table's order.

Genes (54): BFSP2, DIO2, LPAR1, LPAR2, LPAR3, LTO1, RPL10, RPL11, RPL12, RPL13, RPL14, RPL15, RPL17, RPL18, RPL19, RPL21, RPL22, RPL23, RPL24, RPL27, RPL28, RPL29, RPL3, RPL31, RPL32, RPL34, RPL35, RPL36, RPL4, RPL5, RPL6, RPL9, RPS10, RPS11, RPS12, RPS13, RPS14, RPS15, RPS16, RPS17, RPS18, RPS19, RPS2, RPS20, RPS21, RPS3, RPS4X, RPS5, RPS6, RPS7, RPS8, RPS9, SRP54, TTK
Column: 41467_2024_46863_MOESM4_ESM.xlsx-Sheet_1-Summarization_of_the_proteins_related_to_PSII_Alb3_SecY_E_translocon_and_ribosome

Paper: PMC11006888
